Paper: PMC11569503
Gene lists read by software from the paper's tables and supplementary files (Rummagene). Names were converted to human gene symbols, whatever the organism studied; row order is not kept.

Column: sj-docx-1-cix-10.1177_11769351241300030.docx-1-group; sj-docx-1-cix-10.1177_11769351241300030.docx-2-Unnamed_1
Genes (5): YTHDC1, YTHDC2, YTHDF1, YTHDF2, YTHDF3
